Source: Rummagene, which extracts columns of genes from supplementary tables. Genes are given as human symbols even where the study used another organism, and not in the table's order.

Genes (106): ALOX5AP, ALS2, ANXA1, ASRGL1, ATP10D, BACE2, BBX, BLVRA, BTG1, C12orf75, CCL23, CCNA1, CCND1, CCR8, CD200R1, CD38, CDK15, CEBPB, CKAP4, CLC, CORO2A, CPA3, CR1, CRIM1, CSF1, CSF2RB, CXCR4, DHRS9, DPY19L1, DSG2, EEIG2, ELL2, ENPP3, FCER1A, FCGR2B, FER, FRY, FST, GATA1, GATA2, GPR65, GRAP2, H1-2, H3C10, HDC, HGF, HK1, HK3, HRH4, IKZF2, IL33R, IL5RA, ISOC1, KCNH2, KRT1, LGALS1, LIF, LTBP1, MAN1A1, MS4A2, MS4A3, MTCL1, NAB1, NTRK1, P2RY1, P2RY10, PDLIM1, PGM1, PHACTR2, PKD2, PMP22, PNPLA1, PPM1H, PPP1R26, PRG2, PRKAR2B, PRNP, PROS1, PTGDR2, PTX3, RAB3D, RAB44, RGS2, RNASE2, S1PR1, SEMA7A, SGPP1, SLC18A2, SLC22A15, SLC2A6, SLC40A1, SLC44A1, SLC45A3, SLFN11, SPTBN2, SRGN, STAR, STK39, TCN1, TIMP3, TPSAB1, TPSD1, TRAT1, TRERF1, UBE2E2, ZBTB32
Column: 41467_2019_10705_MOESM4_ESM.xlsx-supplementary_data_2-z_1_5_and_p_0_05
Caption: We next examined the underlying effects of histone mutations on H3K**2**  Supplementary Data 2

Genes (41): CAVIN1, CCND1, CLC, CPA3, CSF2RB, DPY19L1, ENPP3, EPX, FCER1A, GATA2, HDC, HK1, HLTF, IL33R, IL5RA, ISOC1, KCNH2, LIF, MAGED1, MAN1A1, MS4A2, MS4A3, NAB1, PHACTR2, PIMREG, PPM1H, PPP1R26, PRG2, PTGDR2, RGS2, RNASE2, SCIN, SLC40A1, SLC44A1, SLC45A3, SPART, TCN1, TIMP3, TPSAB1, TSPO, XK
Column: 41467_2019_10705_MOESM4_ESM.xlsx-supplementary_data_2-Unnamed_1
Caption: We next examined the underlying effects of histone mutations on H3K**2**  Supplementary Data 2

Genes (324): AASS, ABCA1, ABHD17C, ACVR1B, ADA2, ADAMTS3, ADGRE3, ADRB2, AFF2, AHNAK, AK7, ALOX5AP, ALS2, ANXA1, ANXA5, APOBEC3B, ARSB, ASRGL1, ATP10D, ATXN1, BACE2, BAIAP3, BAMBI, BBX, BEGAIN, BLVRA, BTG1, C12orf75, C1orf162, C3AR1, C5AR2, C8G, CAMK1D, CAMP, CAPRIN2, CASK, CCDC126, CCL2, CCL23, CCNA1, CCND1, CCR2, CCR8, CD2, CD200R1, CD226, CD2AP, CD300LB, CD300LF, CD38, CD55, CD84, CDC42EP4, CDH24, CDK15, CDRT4, CEBPB, CEBPE, CHPF, CHST2, CKAP4, CLC, CLEC11A, CLU, COL5A1, COMMD8, CORO2A, CPA3, CR1, CRABP1, CRIM1, CRISP3, CSF1, CSF2RB, CXCR1, CXCR4, CYP4F3, CYSLTR2, DBNDD2, DCBLD2, DHRS9, DLG5, DNAJC6, DNMBP, DPY19L1, DPYD, DPYSL4, DSC2, DSG2, DSTN, DUSP23, EDIL3, EEIG2, ELL2, ELOVL5, ENPP3, EXOC6B, EXT1, F13A1, FAM135A, FBN1, FCER1A, FCGR1A, FCGR2B, FER, FGR, FRY, FST, FZD2, FZD7, GALNT3, GATA1, GATA2, GIPR, GM2A, GPD2, GPR183, GPR34, GPR65, GPR85, GRAP2, H1-10, H1-2, H1-3, H1-6, H2AC17, H2AC8, H2BC11, H2BC13, H2BC9, H3C10, HBD, HDC, HGF, HK1, HK3, HPGD, HPGDS, HRH4, HYAL3, IER3, IGFLR1, IKZF2, IL18RAP, IL33R, IL5RA, INPP1, ISOC1, ITGA2B, ITGAX, ITGB8, KCNE3, KCNH2, KCNK17, KCNK5, KCNK6, KIFC3, KLHL13, KLRG1, KRT1, LAT, LAX1, LDLRAD3, LGALS1, LIF, LMBRD2, LMNA, LMO4, LMO7, LPAR5, LTBP1, LTC4S, MACIR, MAN1A1, MEGF9, MFSD6, MGST1, MINPP1, MMRN1, MRC2, MS4A2, MS4A3, MS4A4E, MS4A6A, MSRB3, MTCL1, MTURN, MYEF2, MYO1D, NAB1, NCOR2, NDRG1, NECTIN1, NLRP12, NT5DC1, NTNG2, NTRK1, NXF3, OSM, OXER1, P2RY1, P2RY10, PADI4, PAM, PARD6G, PCGF5, PCTP, PDGFA, PDLIM1, PDLIM5, PDZD8, PGM1, PHACTR2, PIK3R6, PILRA, PJA1, PKD2, PLAUR, PLIN2, PLPP4, PMP22, PNPLA1, PPM1H, PPP1R26, PRG2, PRG3, PRKAR2B, PRNP, PROS1, PRTN3, PSEN2, PTGDR2, PTPN13, PTPRF, PTX3, PYROXD2, RAB20, RAB32, RAB3D, RAB44, RFX8, RGS2, RHAG, RHBDD2, RHEX, RNASE2, RNASE3, RNASE6, RRAGD, RUNX2, S100A10, S1PR1, SEMA7A, SERPINE2, SGPP1, SH2D2A, SIGLEC10, SIGLEC7, SIGLEC8, SIPA1L1, SLC16A9, SLC18A2, SLC22A15, SLC24A3, SLC2A13, SLC2A6, SLC35D1, SLC40A1, SLC44A1, SLC45A3, SLC7A8, SLCO4C1, SLFN11, SLITRK5, SMARCD3, SORBS1, SPINK4, SPP1, SPTBN2, SRGN, ST8SIA4, STAR, STARD4, STK39, SULF2, TCN1, TDRD7, TESPA1, TIMP3, TLCD3A, TLDC2, TMEM154, TMEM170B, TMEM9, TMOD1, TMTC2, TNFRSF21, TNFSF10, TP53RK, TPCN1, TPSAB1, TPSD1, TPST1, TRAT1, TRERF1, TRIB2, TRIM6, TRPM6, TTC27, TTC39B, TTC8, TVP23C-CDRT4, UBE2E2, VIM, VLDLR, WDFY3, WNT11, WSCD2, WWC2, WWC3, ZBTB32, ZDHHC2, ZFAND4, ZNF516
Column: 41467_2019_10705_MOESM4_ESM.xlsx-supplementary_data_2-z_0_8_and_p_0_05
Caption: We next examined the underlying effects of histone mutations on H3K**2**  Supplementary Data 2

Genes (173): ABI2, ADA2, AHNAK, ALCAM, ALDH3A2, ALOX5AP, ALS2, ANXA1, ANXA5, BASP1, BBX, BLVRA, BRICD5, BTG1, C12orf75, C1orf162, C3AR1, C5AR2, CA8, CAVIN1, CCDC126, CCDC169, CCL23, CCL3, CCL5, CCND1, CD226, CD38, CDC42EP4, CDK14, CDK15, CDKN1A, CDKN2D, CEBPB, CHPF, CKAP4, CLC, CLEC4D, CLU, CPA3, CSF2RB, DBN1, DCBLD2, DHRS9, DLG5, DNAJC15, DNAJC6, DPY19L1, DSTN, E2F7, EEIG2, ELL2, EMP3, ENPP3, EPX, ESAM, EXT1, FAM135A, FCER1A, FCGRT, FCRLB, FER, FGR, FZD2, GALNT3, GATA1, GATA2, GIPR, GPR65, GPR85, GRAP2, H1-6, H2BC3, HDC, HK1, HK3, HLTF, HPGD, HPGDS, HRH4, IER3, IGFL2, IKZF2, IL2RA, IL32, IL33R, IL5RA, ISOC1, ITGA2B, ITGA8, KCNH2, KCNK17, KLRG1, LAT, LGALS1, LIF, LMBRD2, LMNA, LRRCC1, MACIR, MAGED1, MAN1A1, MFSD6, MS4A2, MS4A3, MYEF2, MYO1D, NAB1, NCOR2, NCR3, NTRK1, P2RY1, PADI4, PAQR5, PARD6G, PCGF5, PDLIM5, PDZD8, PHACTR2, PIK3R6, PIMREG, PKD2, PLAGL1, PMP22, PPM1H, PPP1R26, PRG2, PROS1, PTGDR2, PTX3, RAB20, RAB44, RGS2, RHBDD2, RHEX, RNASE2, RRAGD, S1PR1, SCIN, SEMA7A, SIGLEC10, SIGLEC6, SIGLEC8, SLC12A2, SLC22A15, SLC24A3, SLC2A13, SLC35D1, SLC40A1, SLC44A1, SLC45A3, SLCO4C1, SPART, SPTBN2, STARD4, TCN1, TDRD7, TIMP3, TMEM170B, TP53RK, TPSAB1, TRIM32, TSPO, TTC39B, WDR35, XK, ZBTB32, ZFYVE16, ZIK1, ZNF117, ZNF485, ZNF516, ZNF678
Column: 41467_2019_10705_MOESM4_ESM.xlsx-supplementary_data_2-Unnamed_3
Caption: We next examined the underlying effects of histone mutations on H3K**2**  Supplementary Data 2

Genes (11): CDKN2A, CEACAM6, CYTL1, GSTP1, HLA-DRB1, IFI30, JCHAIN, S100A8, S100A9, STOM, YBX3
Column: 41467_2019_10705_MOESM4_ESM.xlsx-supplementary_data_2-z_-1_5_and_p_0_05
Caption: We next examined the underlying effects of histone mutations on H3K**2**  Supplementary Data 2

Genes (70): ABI3, ADGRG1, ADRB1, APOL6, ARHGAP12, ARL6IP5, ASGR2, B4GALNT4, CD164, CD79B, CD93, CDKN2A, CDR2L, CEACAM6, CMPK2, CORO1A, CTSW, CYTL1, DOCK6, EEF1A2, EMP1, FSCN1, GIMAP8, GPX1, GSTP1, HLA-DQA1, HLA-DQB1, HLA-DRB1, HLA-DRB5, HOXA6, HOXA9, HOXB7, IFI30, IRAK2, JAML, JCHAIN, LATS2, LGALS3BP, LILRB2, LPAR6, LY86, N4BP3, NUDT8, OAS1, OAS2, PEBP1, PLXNA4, PPM1F, PRRT3, PXN, RAB31, ROGDI, RPS6KL1, RTN4RL1, S100A8, S100A9, SCAMP5, SCARF1, SEMA6B, SESN2, SIGLEC14, SMAGP, SMIM3, STAB1, STOM, TIGAR, TSPAN15, VNN1, WDFY4, YBX3
Column: 41467_2019_10705_MOESM4_ESM.xlsx-supplementary_data_2-z_-0_8_and_p_0_05
Caption: We next examined the underlying effects of histone mutations on H3K**2**  Supplementary Data 2

Genes (48): ADRB1, ARHGAP12, ASGR2, B4GALNT4, C3orf80, CD200, CD7, CDKN2A, CEACAM4, CEACAM6, CFD, CSF1R, DOCK6, GCHFR, GIMAP8, GLIPR1, GNG11, HLA-DMB, HLA-DPB1, HLA-DQB1, HLA-DRB5, HOXB7, IFI30, IRAK2, JAML, JCHAIN, LGALS3BP, LILRB2, LY86, MMP28, NPR1, OAS2, OLFML2A, PRRT3, RAB31, ROGDI, S100A9, SCARF1, SEMA6B, SERPINF1, SLC52A3, STOM, TNFRSF1B, TSPAN15, UNC5B, ZNF468, ZNF790, ZNF85
Column: 41467_2019_10705_MOESM4_ESM.xlsx-supplementary_data_2-Unnamed_7
Caption: We next examined the underlying effects of histone mutations on H3K**2**  Supplementary Data 2

Paper: PMC6599207
